Paper: PMC4850735
Source: Rummagene, which extracts columns of genes from supplementary tables. Genes are given as human symbols even where the study used another organism, and not in the table's order.

Column: v1.xml-Table_1-Gene_symbol
Genes (23): BRAF CBLC CDH11 DICER1 EPHA6 EPHA8 EPHB1 ERBB4 ERG EZH2 FLT1 IDH2 IL7R KEAP1 MEF2B MYB NOTCH3 NOTCH4 NRAS PAK5 PREX2 PTPRD TET2
